Paper: PMC6509403
Source: Rummagene, which extracts columns of genes from supplementary tables. Genes are given as human symbols even where the study used another organism, and not in the table's order.

Column: main.nxml--Name_of_an_Antigen
Caption: Antibodies Used in CyTOFCD11b (Mac-1)CD45nestinDcxvimentinCD133ACSA-2GfapCD31NeuNCD146CNPaseOSP
Genes (8): CLDN11, CNP, MCAM, NES, PECAM1, PROM1, PTPRC, VIM
